Paper: PMC5665210
Gene lists read by software from the paper's tables and supplementary files (Rummagene). Names were converted to human gene symbols, whatever the organism studied; row order is not kept.

Column: celldisc201735-s6.xlsx-Sheet2-Name
Caption: t-test. Sequence information for all primers used to check gene expression was presented in **Supplementary Table S5**  Click here for additional data file
Genes (8): ABL1, CCNA2, CCNT2, MYPN, OLR1, PDE2A, PTGS2, RAD1
